Paper: PMC12329398 (part 2 of 3)
Source: Rummagene, which extracts columns of genes from supplementary tables. Genes are given as human symbols even where the study used another organism, and not in the table's order.

Column: PMIC-25--s001.xlsx-Table_S18-Table_S18_DAPs_in_ST_3D_vs_EVT_proteomes
Genes (1256): ARID3A GALNT3 HERC4 GRAMD2B EMC2 PDLIM7 DSC3 PKN2 CC2D1A PDCD11 COL1A2 FHL1 ARL8B SSR3 EEF1G TRIM25 PBDC1 POLDIP3 ABCD3 STK26 ALDH1B1 MAVS CALCOCO1 OSBPL8 H1-0 OPTN GPAA1 HPGD SNX18 DNAJB6 OAT HPRT1 STAT3 DIP2B SYVN1 RAI14 MTHFD2 PPL SPTBN1 ITGB4 ADAR ASCC3 HIBADH DHCR7 SQLE SH3BGRL2 SEPTIN10 RTKN GET3 ASPH PNP CKB EIF2AK4 DPP3 NUP35 ANKRD2 SUPT5H ATP13A1 YIF1B TACC2 NUP50 EIF2AK2 CLNS1A MANF DFFA NDUFV2 NAXE C6orf132 ATP6V0A1 NUDCD1 RALB PYCR1 COX5B GTPBP4 PLCB3 MTHFD1L TRMT112 FDX1 CYB5B CD2AP DCTD EPS8L1 TMED5 GCSH RPS6KA4 RCN1 FABP5 PGRMC2 SORD PGF SDF2L1 PLD3 OGT GFAP HSD17B4 LYPLA2 ANXA5 PSPC1 SPTAN1 TENT5A METTL1 EPB41L3 ST14 PPM1G GUK1 LAD1 PSMD6 CSNK1D PFN1 C1orf116 AHNAK TRIM29 TDRP SLC9A1 EPHA2 RPN2 RPLP2 NMI SOAT1 RELL1 SEPTIN9 COPB2 CDK17 RHOC LDHA BLVRB PKP2 KIF21A DERA TUBB4B ALDH2 SCYL1 FKBP2 DOCK7 ALDOA GNPDA1 CYRIA CASP6 IGF2BP3 MISP3 S100P CSTF2 ATP1B1 TXNDC9 DDT GBE1 DDOST TRIO SERPINB1 RO60 DIAPH3 NXN UQCR10 GNE RAB1B GULP1 FN1 FDFT1 TPM3 AK4 AGRN STAT1 TST PARP4 PPM1B ATP5F1D HNRNPA0 CD55 TCAF1 PPIA ITGB6 SLC38A2 CAB39 SNRPF EPN2 NAPG MGLL THRAP3 FAM162A ABCF1 COPE RHPN2 ITGA3 USO1 CYP51A1 NSF LRRFIP1 DBN1 APP TPD52L1 CGA CORO1C WDR5 ACSL4 DHRS9 YIPF6 VSIR KRT23 COPG2 TUBB6 PPP2R5D DNPEP CEMIP2 KRT5 RMND1 ALG5 CYP11A1 S100A13 TIPRL LAMB1 LAMC1 MOV10 ADK RRM2 MAPK1 F3 CKMT1A USP10 SNX5 CMBL TMCO1 SQSTM1 HECTD3 CLIC1 RER1 SEC22B PRKAR1A PAK2 MCAM MCTS1 AASDHPPT TPM4 GPS1 TIMM44 AP3S1 ADAMTSL4 RAB25 RPS27 MPDU1 PACSIN3 ANO6 CISD1 EMC3 STMN1 LMAN2 UBA5 RAB2A MEAK7 STX5 SCRN1 CBX3 PLOD3 ACP1 S100A11 SLC7A8 LRP2 MOB1A PTPN11 ANO10 SPCS1 ADM UBAC2 APLP2 TES POLR2H DSTN PHLDB2 CDK2 TUBB2B FRMD6 PNPLA6 LIN28B CDCP1 RAB11FIP1 NAMPT RAB1A GOLGA4 DAB2 PPAT IST1 FXR1 PCMT1 PAICS POGLUT3 CNN2 RAB8A USP24 NT5DC1 LYN M6PR NHERF2 SRRM1 IDH1 MT-CO2 SLC35E1 USP15 UBQLN2 CASP3 STAU1 PIN1 ACAT2 NIPSNAP1 MYO1E CD274 FH LLGL2 CNDP2 RPL32 MYO1B MIA2 FADS2 NME2 EXOC5 PLOD1 CAPN6 SLC38A9 FLNA CCAR2 KRT80 RNMT PAFAH1B2 LPCAT3 PPWD1 SMC4 EIF3I TMSB4X S100A16 PLPP3 ARPC1B PSMC1 PKN1 RIGI UCHL3 GPR107 LEP MGAT1 PALLD CDC42BPB SSR4 SHTN1 HSPA13 DAD1 HMOX1 DNAJC3 ITGA6 VKORC1L1 RTCA ERVV-2 EIF4A2 CPSF2 AK3 REPS1 PHLDA2 PDIA3 SEL1L TUBB8 ERLEC1 TXNDC17 ZC3H14 GOLGA3 TBCB SPR RBMX DPP4 MRPL1 PDE12 CTSZ HAGH GLO1 MVD ARID3B TGFBR3 SARS2 SLC49A4 PSAT1 EIF3E SLC7A2 ENDOU CNOT1 CAD ADD1 GIGYF2 DDX42 DYNLL1 DCTN2 PPM1F MAP7D1 BPGM SLC2A3 CPEB4 GNAQ PPP4C HUWE1 FAR2 ACTR1A CDH5 GORASP2 ERMP1 HLA-C CPNE1 EIF2S2 RUVBL1 SMC3 DNAJB11 TOM1 LSM4 LZIC NUCB1 TUBA1B RPL23 GNS APOE PDCD10 COX6A1 PDLIM3 LUC7L3 LAMP1 C1QBP GOLPH3 HTRA4 KRT1 INA BCAT1 CBS GLMN PSMD10 MXRA8 STT3B PYGB ECM1 LAP3 B4GALT1 ENAH ATP6V1C1 SWAP70 ZMPSTE24 OPA1 SH3BGRL3 COPB1 DDX18 BZW1 PIP4K2C PRPSAP2 SEC24A NDUFS8 ARF4 CIRBP PLAU RBM25 APEH HEXB TMOD3 NANS SNX2 APOL2 UBE2H GOLGA2 STOM PSG5 ATP5PD EFL1 SRPRB CTH TPM2 METAP1 CAPN2 SLC17A5 NEDD4 AGFG1 PTDSS1 RAP1GDS1 QDPR SERPINE2 NUCB2 FASN HEBP1 H3-3A SUPT6H ANXA7 PXDN NECTIN3 IGFBP3 FBXO2 LBR NDUFS2 TFAM EXOC7 CLPTM1L DEGS1 KRT7 UBE2E2 DDAH2 PDLIM1 TOP1 P3H1 GPX1 SYNPO ZC3HAV1 ASAH1 PRKAA1 IDE GCLM OCLN FBN2 VAMP7 ATP6AP1 PUS1 RETREG3 MYO18A NDUFA7 MMS19 GDPD3 CMPK1 TFAP2C IWS1 ENSA ALDOC PREB NOL6 RPL30 APPL1 SLC5A6 TBCA RAD23B ARIH1 VIM PRXL2A TXN ACOT9 SLC16A1 SLC25A1 LGALS3BP PPA1 DLST WDR36 ASNS TTC27 KRT16 HCCS DDAH1 ADI1 HSPB1 SMPDL3B MPP1 RNPEP CSK SNX9 COMT TMSB10 PARP1 SEC61G NDUFB5 SAMHD1 GGH SLC30A1 SNX6 COLGALT1 CHCHD3 SEC11A SCAMP3 BAIAP2L1 MLEC SNX27 GLB1 NRDC KCTD12 PDIA4 L1CAM FEN1 CDH1 TINAGL1 SACK1F CAVIN1 ISYNA1 TNS3 TJP1 CYP19A1 VPS4B STT3A NUDT4 TARS1 MRI1 ARHGEF7 HLA-A FLNC OLA1 EMG1 SLC7A5 PTPN21 RHOA HK2 IMPA1 ESRP1 HSPG2 YAP1 DYNLL2 SUSD2 SCD ENDOD1 PRDX3 CLU HYOU1 PAFAH1B3 JUP ZYX RPP30 NOLC1 ISG15 CALD1 PTK2 MPRIP PPP1R18 EIF1AX EXOC4 P4HB TWF2 GSS COPZ1 THEM6 CSRP2 CALM3 QSOX1 BZW2 ABHD11 NAPA ITSN1 ADSS2 TOR1AIP2 EXOSC10 DSC2 RRBP1 PPP4R1 SRRM2 EMC8 UBE2K SERPINE1 PTRH2 AXL RBBP4 TOMM34 TMED9 SHMT2 CANX DGKA MRPS34 PML NXF1 CRYZ PARP9 GRHPR DBT EHD2 LAMA1 KIF2A MOB4 HEXIM1 HDGFL2 KIFBP AKAP12 PLEKHA6 EIF2B2 HMGCR RRM2B HMOX2 PTCD3 PDIA5 HADH LPP SYNJ2BP MYO6 PTGES2 IGF2R CHERP RPS27L ERAP1 HIBCH RIC8A TAP1 PGAM5 GRB2 CHMP5 CTBP2 HM13 CRYAB CDKN1C POLR2B PPIB NUFIP2 SNAP29 MRPL15 WDR12 UCHL5 KRT10 ICAM1 PIK3C2A UBA1 MYO1C TXNDC12 SLC27A2 STIM1 MAPK13 CLPP ACACA PPP6C PRKCI RPS6KA3 RGS10 MYDGF PGM2 MICALL2 AKAP8L GMPPB DOCK9 DPM1 HMGA1 UBE2J1 KRT9 NASP CBR1 CTSC LASP1 SMS SDC1 ITPA TIMM23B PAWR HIP1R ACOX3 MAPK14 FLOT2 PPME1 DYNC1LI1 SEPTIN2 ADAMTS1 STS TPP2 ITGA1 LIMA1 UBE2N LAMA3 SETD7 MMP15 ERGIC1 OGFR SPCS2 IDH3G CYB5A YWHAQ SEMA7A MDH1 SEC61A1 LGALS16 PROCR WARS1 CNP STOML2 PDLIM5 ERGIC3 CHAT PLIN3 STARD10 RAC2 CAPNS1 COPS6 HSPA5 SPG21 VPS4A ENG KRT14 UAP1 NDUFB9 SH3BP1 SFXN1 RAP1B GMPPA CD63 VPS25 PHPT1 COBLL1 LGALS3 PGAM1 EIF3H PSME2 AAMP ATP5MK PLOD2 TACC1 FLNB HSPE1 MAPRE2 ATP6V0C TMEM214 RDX AHCTF1 STK24 SORBS1 GLIPR2 ALAS1 NAP1L1 ABRACL CRYBG2 RALA LMCD1 CRTAP AP1G2 RRAS2 ADPRS TMEM70 ATXN10 FKBP9 GNA11 GAA ALDH16A1 TRPV2 CRYBG1 CUL4B CRKL MARCKS UBE2D3 LARP4 GGCT CYP2S1 PRRC1 ERVW-1 PSME1 FAU TAGLN RAD50 CTPS1 GNG12 RAB9A S100A6 ACOT13 TAF15 PSMF1 FDPS ACSL1 RANBP1 EIF4G1 MYBBP1A SERPINB5 ABCD1 TPD52L2 CHD4 RRAS DHX32 SKP1 NOSIP PPP1R12A EML4 HACL2 ELOB ROCK1 ZC3H11A GPRC5A ACAA2 TUBB ALB C1QTNF6 WLS MIF NLRP2 VWA1 PRPS1 PAPSS1 TOP2A GET4 GBF1 FGFBP1 PKP3 SEC31A NPLOC4 CBLB C1GALT1 MAT2B CDH3 SHPK HDHD3 RAC1 CROT CAPG TIMM50 ADSL PARD6B ESD STK3 SRGAP2 PDLIM2 MYG1 ADH5 CMAS AFAP1L2 CGB3 GNL3 PARK7 DSG3 PTDSS2 YWHAH SMARCC1 EIF3J RCC2 HEBP2 RDH11 GNAI2 SLC1A5 LIFR NQO1 COL4A2 RAB4A ITGB1 SETD3 FSTL1 SEC24B LYPLA1 TBC1D10A SLC22A11 LIPG PGPEP1 LUZP1 SH3PXD2B ESYT1 RPS6KA1 H2AC6 ERH MICALL1 CPM SMARCA1 YES1 EIF4G2 CDV3 HNRNPH2 SAR1B OLR1 RAP2C CALR PHGDH PYGL PITHD1 NPM3 NHERF1 IRGQ PSMG1 TM9SF2 DTX3L IPO5 DERL1 CSTB TFRC UBA6 LAMA5 DAP3 TTC1 DLG1 EMD PIP4P1 BASP1 ARF1 FDXR HMBS POR IDH3B CRIP2 SOD1 AGO2 PRDX5 ANXA11 SURF4 PSTPIP2 PPFIBP1 CAPS MAP4 MTDH KPNA2 DNAJC5 COL4A1 MAN1A2 MYO1D BAG2 HSPA2 DHRS7B QKI PGM3 PLS1 LSS PDXK TAP2 CPNE3 GSN TF SPARC NECTIN2 COPS2 PRPSAP1 LYPLAL1 STAM EEFSEC GSTA4 BCL2L13 GMPS RRS1 MYL3 ANXA2 JCAD WASF2 RAB3B TSPAN9 TPT1 SDF2 LAMB3 VPS16 SPCS3 FHL2 SLC2A1 NIBAN1 RRP12 SH2D4A C11orf98 IRF6 SUN1 COTL1 FLII SH3GL1 GNA13 KIAA1671 PTP4A2 TMED10 MYADM ECI2 DSG2 WFS1 ATXN2 BLVRA TM9SF3 DDX60 PABPC1 MCM7 LAMC2 SCCPDH SLC20A2 PSMG2 HECTD1 RPL35A HDDC2 HSD17B1 SEC63 ACTR1B ANKS1A PPP2R1B LGMN CUL1 AKAP8 ALDH7A1 ITGA2 COL12A1 YWHAB UBE2I MSN DCTN3 ACADM XPNPEP1 RRAGA FKBP3 SDHB HINT1 THOC2 S100A4 HMGB3 ACTN1 HNRNPUL1 GOLT1B CRAT ACAT1 TMEM33 XRN2 ATAD3B RYBP CCDC50 LGALS1 TCEA1 NADSYN1 ATXN2L COX6C EXOC3 PPP3CA NUTF2 SEC16A DNAJC10 NIT2 PPIF LOXL2 MESD EPB41L5 RTN3 KRT17 DCPS OSBPL3 ST3GAL4 GLG1 CSRP1 CDK1 LARP1 MGST3 MRPL53 EIF3G TMED7 RAB3GAP1 ARMCX3 CD276 NID1 CNN3 ARHGEF1 CKS1B P4HA1 GDF15 P4HA2 C2orf72 ETHE1 EIF3B TRAM1 ACAD9 GALNT2 CCN1 PITPNA VPS36 SRP68 RNPS1 TYMP MME GLUD1 SLC25A5 PFDN6 RPIA ERGIC2 FUBP3 DYNLT1 HTRA2 SEC11C SDC4 BABAM1 HPX TMEM87A ARHGEF2 ARPC5 CLIP1 LMAN1 ARHGDIB SRI TNFAIP2 ANXA3 DHCR24 TUSC3 FAF2 TNPO3 SRPRA GCA SELENOT PABPN1 CHID1 MAGT1 PLS3 FAM169A CGN CAV1 NTMT1 FNDC3A TRIM16 CCDC124 SORT1 TLN1 PDCD5 MOGS ADGRE5 GIPC1 CD59 CLTA TXLNA PAPOLA PMM2 ACOT7 CSF2RA FKBP1A GLA MCCC2 MFSD12 EML2 STXBP1 SMARCA5 NFS1 MFGE8 TMEM258 GAN GPC1 AGL CLPB CNOT12 TWF1 SACK1B CDC73 SERPINB9 TFPI2 SLC12A2 ELOC RPLP1 FBLIM1 KRT6C JPT1 HYCC1 CLDN6 RBM47 SFN EHD1 DLG5 ECE1 BOLA2 PEA15 DYSF CLPTM1 EPS15L1 ZPR1 CTSD CCDC47 GTF2I EPB41L2 GJA5 ACIN1 SERPINH1 AUP1 HSD11B2 ARF6 TUBB2A PSG3 NLN ITM2B UFM1 TFPI SNAP23 FAM50A S100A10 HACD3 PHOSPHO1 GNPNAT1 PALM2AKAP2 SCRIB SPATS2L GART AP2A2 SLC25A11 DYNC1H1 PLEKHA5 PSMA6 BCCIP KRT2 NDUFV1 CHTOP PDXDC1 TAPBP

Column: PMIC-25--s001.xlsx-Table_S18-Unnamed_15
Genes (1273): RPS6KA3 DHRS7B ALDOC PDLIM2 HYCC1 GTPBP4 TMSB4X RER1 EFL1 ANKS1A LAMB3 ENG CANX OGT CIRBP RPL35A CMAS LMAN2 SACK1F PSMG2 GPRC5A FLOT2 SNAP23 ABRACL SCRN1 TWF2 MLEC BPGM DTX3L RRAGA LMAN1 HDGFL2 ATP6AP1 HTRA2 MRPL1 COPS2 MOGS THRAP3 QSOX1 PPP1R18 TMED5 GRB2 PPIF C1GALT1 RNPS1 EIF2B2 TUBB8 LDHA LUZP1 H2AC6 VPS4A RHOC ERVW-1 IST1 CNOT12 ADAMTS1 RHPN2 CDKN1C PITPNA SPCS3 SLC12A2 DYNC1H1 TMEM33 SLC20A2 MAGT1 MYL6 TF CHMP5 PDIA5 MAPRE2 ALB POLR2B PARP4 NAPA BCCIP AP2A2 DBT UBE2H HYOU1 SEC11A FN1 BASP1 TNPO3 PLAU COLGALT1 CSRP1 GSS GIPC1 LPCAT3 SLC38A9 ANXA5 SLC5A6 ECE1 CGN GLO1 ABCD3 AXL ALDH2 SPG21 CTBP2 SARS2 QDPR HMGB3 CAVIN1 MIF KRT2 ERAP1 SWAP70 EMG1 APOE TYMP PPP4R1 CAV1 RETREG3 EPB41L1 PSG3 OCLN SLC1A5 HIBCH MGST3 PDLIM7 HM13 RRAS2 PSME2 ACADM PGAM1 GNL3 RRM2B GFAP CYP11A1 HK2 YIF1B MTHFD1L TTC1 TST BLVRA POLDIP3 DAB2 HNRNPH2 PDIA3 CCDC50 EPHA2 TM9SF2 KRT6C MPRIP ALDH7A1 S100A16 RAB1B PGAM5 TNS3 CHD4 FABP5 RTKN CDC42BPB RNPEP SH3BP1 GGCT CISD1 AP3S1 ALAS1 ESRP1 ZYX IGF2BP3 SERPINE2 CORO1C GPX1 HMOX1 JPT1 ALDOA CDC73 SAR1B CYP2S1 APPL1 CDCP1 RAP1B MOV10 PDIA4 NXN TSPAN9 EIF4G2 FHL2 RAB3B ACSL4 TNFAIP2 PRKCI APP STMN1 GET3 LEP PKP3 KIAA1671 H3-3A TUBB6 LAMA3 SLC25A5 LIPG LIFR RALA SORD OSBPL8 RPS6KA4 SLC25A1 NDUFB9 PPWD1 CLU CRAT RAD23B CC2D1A EEFSEC RRP12 PTDSS1 BZW1 C11orf98 GGH RAB2A ST3GAL4 CAST WDR5 PPFIBP1 COTL1 CKMT1A TRMT112 GNE SEC24A SCCPDH MVD SLC2A1 CSNK1D EPB41L2 PARP1 LAMP1 CDK17 IDH3B RBBP4 ALDH16A1 SSR3 CROT RPL10 EIF4G1 TWF1 NFS1 TBCA ARHGEF2 PFDN6 PHOSPHO1 MRPS34 SUPT5H ECI2 LGMN KCTD12 NRDC STAM LGALS16 ATP13A1 ANXA11 HECTD1 TMCO1 ADSS2 AGO2 NUFIP2 DLG5 RGS10 ELOC KIFBP GAA DNPEP TENT5A EEF1G NDUFV2 SEC11C DPP4 DPP3 PYGB CTSZ DERA RDH11 MYO1C MAT2B MCM7 ISG15 PSMF1 PTP4A2 TMEM214 ACACA HDHD3 PSTPIP2 ARHGEF1 RUVBL1 SELENOT RRAS ITGA6 CD274 THEM6 OGFR L1CAM NOLC1 CNP UBE2J1 STOML2 STT3B POR WARS1 MXRA8 KPNA2 PARD6B RTN3 LLGL2 BAIAP2L1 LRP2 STX5 RO60 CHID1 SPTBN1 COPS6 VSIR FBXO2 RAC1 PTK2 ALG5 PAFAH1B3 PLIN3 HDDC2 IRGQ COMT SDF2L1 NDUFS8 AFAP1L2 SLC7A5 RRM2 TXN PREB SLC17A5 CLPP GNAQ CBS MPDU1 CAPS ARPC5 VPS36 RPP30 SLC22A11 SQSTM1 CNOT1 CD2AP MICALL2 MFGE8 UBE2K PDCD10 BABAM1 JUP PPP6C GTF2I HIBADH STAT3 ACAT2 DHX32 RAD50 PAPSS1 PLEC ADI1 CCDC124 LIMA1 LOXL2 ANKRD2 SERPINB5 CCAR2 RALB C1QBP SH3GL1 TMSB10 PPP1R12A CPEB4 PPP2R1B MEAK7 NHERF2 SNX18 TCEA1 STK26 TAPBP SRPRB HSD17B4 PROCR CRYAB PTCD3 TXNDC12 ICAM1 ECM1 BZW2 TIMM50 CLPB WLS KRT7 PPP2R5D CD276 SRPRA IDE SLC2A3 STK24 PLD3 SLC3A2 ARPC1B FDXR CEMIP2 HMBS VKORC1L1 CPM PDXDC1 SLC49A4 DLST PSMC3 FDX1 TMEM258 HAGH EPS8L1 PYGL LSM4 CDH5 PPME1 LGALS3 KRT23 ADSL HSD11B2 YAP1 SPATS2L REPS1 ERGIC1 ACOT7 ROCK1 S100A4 TMED9 PSMD6 STIM1 EPB41L5 SEC63 MESD TARS1 TPM1 MSN TPM4 GPR107 DSC2 TPD52L2 NIPSNAP1 GLS KRT80 ANO10 GCA DIAPH3 FXR1 LUC7L3 MICALL1 GET4 APOL2 ENDOD1 TAF15 EPB41L3 FEN1 KRT1 ATP5F1D ATP5PD AHNAK PLPP3 CCN1 CDK2 SORT1 NID1 SYVN1 COL4A1 SNX9 FAM50A SH3BGRL3 RAP2C MYG1 TFRC GLA CDH1 NEDD4 FKBP9 PLOD2 IGFBP3 DOCK9 PPM1G CCDC47 PPM1B EMC2 GNPNAT1 TAP2 ARF1 EIF4A2 LIN28B ACP1 NUDT4 DYNLT1 GNA11 RBMX OPTN GLIPR2 TUBA1B ITGB1 SERPINB9 PSMD10 CHERP ACAD9 UAP1 MANF DCPS S100A11 SEC61A1 PGRMC2 DAD1 CTSC PPIA WASF2 NECTIN2 PLS3 LAMB1 ACOT13 GOLT1B YWHAB PNP SCYL1 ACOX3 HLA-C PDLIM5 HPGD TIPRL RPL32 ELOB MCAM LRRFIP1 FLII GPC1 PFN1 NSF DBN1 PRPSAP2 PPAT FAR2 CPNE3 DNAJB11 GPAA1 EIF3I KIF2A CNDP2 UBE2N AGL USO1 RRBP1 ATXN2L SOD1 LGALS1 ARF6 RANBP1 NDUFV1 SLC30A1 NIBAN1 DCTN2 STS AKAP8 PABPC1 PDLIM1 MFSD12 SMARCA5 RPIA ARHGEF7 CD59 ABCF1 ITGA1 TBCB NAMPT DHRS9 PAICS TTC27 ADK ACTR1B SRRM2 PPP3CA CMBL SRGAP2 FNDC3A STAU1 RRS1 HUWE1 COPB1 ABHD11 EIF2AK4 NUDCD1 UBE2D3 XRN2 ETHE1 NLN HCCS SETD7 LBR ATP6V0A1 RPS27 DFFA OLA1 DSG2 NUP35 LYPLAL1 CYRIA SNX6 IMPA1 CRYBG1 ANXA2 FASN EIF3G SRI EIF3J PSMC1 GBF1 RAB1A COL4A2 NHERF1 NUP50 SH3BGRL2 MAP4 CDH3 MIA2 HADH YWHAQ PITHD1 HMGA1 TFAM AASDHPPT PRDX5 ALDH1B1 AK4 IDH3G DNAJC10 GMPS NADSYN1 MTDH RAB6A TDRP TMEM87A SFN AK3 SLC7A2 F3 RAC2 SEC24B ANO6 CALD1 RPS27L COPZ1 METAP1 CBLB CD55 SMC4 MMS19 AKAP12 GSTA4 M6PR PHLDB2 SYNJ2BP HSPA13 ISYNA1 UBA5 ATAD3B EXOC7 NECTIN3 TFAP2C NDUFS2 CGB3 DIP2B PPM1F HMOX2 GIGYF2 PUS1 MGAT1 ARID3B PIN1 PAK2 TGFBR3 MDH1 CLNS1A YIPF6 AGRN BLVRB HEXIM1 RDX LAMA5 EIF2AK2 S100P PAPOLA ARHGDIB GBE1 SEC16A CNN3 ACTN1 PKN2 FAF2 SACK1B PDXK CUL1 NUCB2 EIF1AX SRP68 CHTOP SLC16A1 PRXL2A SNRPF ITPA SEPTIN2 MAPK14 RAB4A LAD1 LMCD1 PAIP1 TMED10 RMND1 ADAMTSL4 ADGRE5 MTHFD2 ZPR1 MYO1B CASP3 TOMM34 NQO1 CGA EIF3B KRT17 EIF3H DGKA PPL ARID3A GULP1 PAWR VIM FH COPB2 PTPN11 APEH SUN1 SNAP29 MYO1E CBR1 RCC2 TIMM23B MRPL53 RAB9A MYO6 CYP51A1 SNX27 PML TACC1 TCAF1 GALNT3 PSG5 RYBP PIP4P1 GOLPH3 TUBB2A GOLGA2 MT-CO2 ITGB6 UBA6 DYNLL2 DDAH1 ZC3HAV1 SDC1 PEA15 P4HB ANXA3 DHCR7 HEXB TPM3 EXOSC10 EML4 CUL4B CLDN6 RPL23 THOC2 TRPV2 P4HA2 UBE2I DDX60 PBDC1 PGM3 EMC3 FAM169A CSK SDF2 JCAD HSPA5 TACC2 ADM OAT MYOF ZC3H11A FLNA ESD MME TOP1 GLB1 COBLL1 GLUD1 CPSF2 DYNLL1 CRYBG2 CPNE1 HPRT1 RAP1GDS1 ERH TJP1 ATXN2 LSS ADPRS TPM2 ZC3H14 COL12A1 SURF4 HSPA2 DCTN3 PRKAR1A TPT1 LASP1 GLG1 PLS1 RCN1 GOLGA3 NUTF2 PLEKHA6 TFPI2 FDPS KRT10 INA TUBB2B EIF2S2 HEBP1 TMOD3 GSN METTL1 HSD17B1 S100A10 FRMD6 NIT2 GNS SCRIB PARP9 DHCR24 ZMPSTE24 TRIM16 PPP4C CAPNS1 SUGT1 UQCR10 PABPN1 PGPEP1 GJA5 TIMM44 HINT1 NAP1L1 PSMG1 NXF1 PIP4K2C CLPTM1L BCL2L13 SMC3 HECTD3 RPN2 XPNPEP1 GOLGA4 MRI1 EXOC5 S100A13 SCAMP3 TUBB PRPSAP1 UFM1 VWA1 LZIC DNAJC3 SETD3 NT5DC1 TLN1 DSC3 SMS SEC61G CAPG MMP15 RBM25 EMD RAI14 NOSIP SLC35E1 UBE2E2 NOL6 DDOST CSTB OPA1 SEMA7A LPP CD63 C1orf116 SHMT2 SPCS1 TM9SF3 ERLEC1 FAM162A TAGLN DDAH2 EXOC3 PCMT1 COPE COPG2 H1-0 APLP2 ASAH1 TAP1 MYADM FBN2 DDT CKS1B PHLDA2 CTSD VPS4B ARL8B DLG1 FADS2 MCCC2 CAB39 HERC4 ENAH AUP1 USP24 LARP4 CLPTM1 ITGA2 SORBS1 UBAC2 CALM3 ACSL1 ACIN1 MISP3 SNX2 ENDOU LYPLA1 AKAP8L SOAT1 ATP6V0C FHL1 SLC27A2 SEC22B KIF21A MYO18A PACSIN3 TFPI PKN1 PLEKHA5 GUK1 HMGCR ERVV-2 AGFG1 CLTA SCD CKB CRYZ STXBP1 COX6C SEL1L DYNC1LI1 NUCB1 STK3 NDUFB5 ADH5 CTH DDX18 DNAJB6 NANS MGLL CHCHD3 IWS1 RIC8A ACAT1 CLIP1 NME2 MOB1A RAB8A FBLIM1 PPIB PSME1 EPS15L1 AAMP SPTAN1 HSPG2 CHAT ERGIC3 GMPPA SEC31A CYB5A SMPDL3B FLNC MARCKS DSG3 RPLP2 DDX42 RAB25 HSPB1 HACD3 CALR MACF1 CLIC1 PKP2 CAPN6 CYP19A1 PTGES2 CBX3 SH2D4A SEPTIN9 KRT5 RTCA ARF4 AP1G2 KRT14 IDH1 NTMT1 TPD52L1 TOP2A PDCD5 STT3A UBQLN2 SKP1 CNN2 EIF3E PRRC1 PSPC1 ARIH1 SMARCC1 SNX5 CASP6 MAPK13 DCTD SMARCA1 TPP2 PDE12 SSR4 FGFBP1 ASPH DPM1 ABCD1 DYSF PHGDH SHTN1 CRIP2 IGF2R MRPL15 ATP1B1 P4HA1 EPN2 LARP1 STAT1 PGM2 DEGS1 ADD1 MCTS1 MAP7D1 LAMC2 DNAJC5 ST14 ITGB4 VAMP7 SLC9A1 UBA1 NAPG RELL1 STARD10 NMI CTPS1 PRDX3 PIK3C2A ESYT1 SAMHD1 TES SUPT6H COX5B ATP5MK GART YES1 TRIM25 IRF6 SPCS2 TXLNA HIP1R TOR1AIP2 GPS1 ACAA2 GDPD3 PLCB3 PDLIM3 GAN TMED7 SLC38A2 SDC4 BAG2 VPS16 ACOT9 ASNS ACTR1A ITGA3 PLOD1 QKI SHPK TXNDC17 RBM47 EHD2 HNRNPUL1 PTDSS2 TRIO MYL3 CSRP2 PSAT1 GRHPR BOLA2 GNG12 RIGI GDF15 YWHAH CRTAP DSTN FAU AHCTF1 UCHL5 B4GALT1 POLR2H GCSH FSTL1 USP10 SPR PRPS1 ASCC3 RPLP1 CAD ATP6V1C1 SUSD2 FKBP3 FLNB TUBB4B FKBP1A GCLM RNMT EML2 IKBIP PXDN DOCK7 NLRP2 LAMC1 MYDGF ERMP1 GMPPB MAPK1 SERPINB1 MYBBP1A SDHB CSTF2 NPLOC4 PYCR1 FKBP2 PMM2 SH3PXD2B TXNDC9 ENSA HTRA4 KRT16 HPX BCAT1 MAN1A2 RPL30 FDFT1 SFXN1 CSF2RA TINAGL1 SLC25A11 PRKAA1 SQLE PNPLA6 SERPINH1 LAMA1 KRT9 PHPT1 PXN P3H1 UCHL3 PARK7 GRAMD2B COX6A1 TRAM1 NPM3 STOM ANXA7 ATXN10 USP15 POGLUT3 PALLD EHD1 GALNT2 CRKL GNPDA1 LYN ADAR HACL2 SPARC GNA13 TUSC3 PLOD3 SLC7A8 EMC8 WDR12 TRIM29 SERPINE1 SEPTIN10 PSMA6 S100A6 RAB11FIP1 ERGIC2 ITM2B OSBPL3 TBC1D10A MPP1 MOB4 RHOA GLMN HLA-A NASP HEBP2 CYB5B MYO1D CALCOCO1 CAPN2 NAXE ITSN1 C1QTNF6 ARMCX3 GNAI2 HNRNPA0 LAP3 CMPK1 PDCD11 TOM1 PTPN21 C6orf132 CDV3 DERL1 LYPLA2 HSPE1 COL1A2 PPA1 MAVS NDUFA7 TMEM70 DAP3 LGALS3BP FUBP3 C2orf72 PALM2AKAP2 EXOC4 RPS6KA1 OLR1 FBLN1 PGF IPO5 RAB3GAP1 WFS1 WDR36 CDK1 SRRM1 PAFAH1B2 PTRH2 SYNPO VPS25 GORASP2

Column: PMIC-25--s001.xlsx-Table_S16-Table_S16_DAPs_in_EVT_vs_TS_proteomes
Genes (691): ASPH SEL1L LAMB3 KRT17 BAIAP2L1 PTGR1 SERPINB6 ARHGEF2 COL4A1 CDKN1C FMNL2 POR NUP85 RAB6B CALM3 SEC11A DSG3 TNPO3 ROCK2 CAPN6 MCCC2 SCYL1 EIF2AK4 BLVRB PGAM5 VWA1 KRT14 PON2 ITGA3 SRP9 SSBP1 PUM1 ARIH2 POLR2B AGPS PLD3 NDUFC2 CNN1 ABHD10 COX6A1 GMPR2 PMPCA H2AX DBNL FIS1 LGMN PLEC CISD2 FSCN1 RAI14 PAFAH1B2 CKB SH2D4A HTATIP2 ATAD3B AGL CYP2S1 MAGEB2 H1-2 LSM2 UBXN7 ARPC5 EDC4 PIK3CB GNPDA1 SRM ENO2 CLPB PTGES WDR44 MYL12A MAP1A UBE2D3 CSRP2 HACD3 QSOX1 FDPS PKN1 HSPB8 CYCS AACS SH3BGRL2 DHCR7 NADK2 SH3PXD2B SUN1 GSK3B NUCB1 BCL2L1 HMOX1 EPS15L1 ALDH3A2 TIMM50 HAPLN1 KRT10 C11orf98 POP1 EPHA2 DDX42 RIGI SPATS2L FLOT2 TCIRG1 TAF15 HSPA2 PAK1 TGM2 CTSZ LONP1 PMPCB CKAP4 ITIH5 UFSP2 SLC9A1 DGKA NIFK GOT1 FERMT2 NUP98 TXNDC12 CYP11A1 FBXL18 SLC12A2 H3-3A ALB CYP1A1 EIF2AK2 TMEM245 TPT1 SMARCA5 ATP6AP1 ARL3 TINAGL1 GNE UBLCP1 ZYX RP2 GTF2I MICAL1 GET4 RPL14 FAU PARP9 ALG5 P3H1 HMGB3 DERA UQCRQ LRRC40 FKBP15 FBXO2 PYM1 CHTOP PPP6R3 ITGB6 SACM1L PLCB3 AP1G2 SRSF3 ABRAXAS2 PGM2L1 UFC1 RAB13 EBP F3 SERPINE1 GTSF1 CLU NUP35 JCAD SCD TMEM41B IPO9 SDC4 HIP1R SHPK RBM47 ABHD11 SERPINB9 PSMB7 IRF6 STAT2 NADSYN1 PRPS1 ISG15 DLGAP4 ACSL1 FASTKD4 ATP6V1H PIR MSI2 MMS19 GNS POLDIP2 PLCXD3 C6orf132 TAB3 FBLN2 PEPD CSK LGALS3BP TMED4 TMT1A DBT SLC19A3 ACSL4 MMP19 RPS6KA3 PURA ABCG2 HEBP2 ZNF622 ME1 SDC1 RGS10 TXNDC9 UBE2K KIF13B POLR2H STIM1 PPIF PPIC COPS5 EPS8L1 FABP7 PGM3 UNC119B GLUD1 TACSTD2 NMI ACSS2 PGRMC2 AGRN GSR COL4A2 GNPNAT1 HSD17B11 SERPINB8 LARP4 MRPS16 CSTF3 TAGLN RPL9 ANP32E ASMTL PRDX2 ECH1 SACK1H AMPD3 NDUFB6 LDHB ITGB1 CTH EXOC3 ALDOC ARF4 SHMT1 PPP3R1 ASH2L UBE2O STAT1 UCHL1 PSMD6 AK2 SELENOT NUP93 EHD1 C1orf116 PNPLA6 USP8 GCA RIMOC1 STK3 MGAT1 GSDMD OLR1 SLC7A5 CDC42BPG SMARCC1 RPL18 SLC2A3 CISD1 LBR ELAC2 ARPC1B TACC2 ERGIC2 DYNLL2 FHL1 SRSF10 PBDC1 SGPP1 GSTP1 MRPS17 LIPG FTH1 TP53I3 STT3A THUMPD1 TLN1 H2AC14 NDUFB3 XPO7 STXBP1 NDUFA7 HS1BP3 S100A11 UBR1 PITPNA RPL4 LAMTOR3 TBCE TST CCN1 CTSA CCS MAGT1 C1QBP PLOD3 SLC27A2 TFPI SCRIB FHL2 COPG2 KIF21A VPS16 GMDS RPL22L1 STX12 PSME2 EXOSC4 S100P DECR1 EXD2 EXOSC7 TPM4 LAMC2 ALAS1 SORT1 NSUN5 ZFR RHOC RBM10 ACADVL CDS2 PDLIM5 PTPRF TP53BP1 SCPEP1 SACK1B TOR1B SNAP23 PML SEC61A1 RCC2 TUBB8 TBC1D2 LIMA1 MYBBP1A INPPL1 TBC1D15 NFKB2 SLC27A6 NEU1 PFKM GPRC5A SH3BGRL3 TRIM16 MSMO1 CYB5B ERG28 HIKESHI ARG2 TF ICAM1 LAD1 COL1A2 GALNT3 CRAT SNRPB2 MRPL15 AGFG1 PRXL2A PAPOLA TAGLN2 CD9 TFB2M PTCD3 FH TALDO1 PSMG1 TPP1 GLG1 RPL37A PTPN1 MYADM STS CDH3 B4GALT1 BASP1 ENY2 HNRNPA0 PYCR1 PALM3 NUDT15 NDUFS2 OSBPL8 ADGRE5 TRMT112 LIG3 PICALM COA3 PDLIM7 SERPINB1 TPD52L2 ANXA6 COG3 POLR2A ARF5 USP15 SP100 NT5E FOLR1 CAPG SRSF4 PRDX3 PRKCSH RMDN1 PTDSS2 MCM4 SFXN1 RPL30 ERLIN2 MRPS7 DDX18 GALNT7 RPL32 RECQL L1TD1 DOCK5 TAPBP ATP6V0D1 PGD CNN2 CLPX WBP11 PSIP1 IDH3G HAT1 YWHAB DPP4 MAP7D1 SLC25A4 PARP4 SLC7A2 APPL1 FAH TSPAN14 MGST3 POGLUT3 CMPK1 RPS27L LYPLA1 STK4 AFAP1L2 LAMB1 ATL2 RPL29 ABCF2 YKT6 NAXE PODXL PTPN23 SLC1A3 YES1 TWF2 PKP3 GAN HTATSF1 ANXA1 CROT TTC7B PRSS12 EMC7 KRT5 HK2 ECM1 IQGAP2 DYNLL1 EPCAM GBE1 LRRC1 PPP2R1B NPC1 ADGRG1 PSME1 PDXK SNRPC G6PD LMCD1 PSG3 WIPI1 TUBB6 CHMP1A GOLGA4 NID1 PHPT1 IDH2 MESD ECPAS DYSF PACSIN3 MIF TMSB10 NOP10 PPP1R18 ITSN1 PPME1 OSBPL3 DBI GAK ITGA6 MRPL9 LPCAT3 ARFGAP2 PPP1R7 GJA5 DPYSL2 PGM1 H2AC6 SNX27 COL18A1 ZNF114 PPM1B LAP3 TXN ITGB4 SH3BP1 PIK3C2A LNPEP SURF4 PSME3 SEC61G ANXA4 MAPK13 GSTM3 APMAP ENDOD1 FAM3C FBN2 ACO1 ACADM BTF3 SLC5A6 VIM PCID2 ANPEP RPS13 TYMP ZPR1 RBM42 SLC7A8 FN1 LTA4H MRPS25 UPP1 COMT IMPA2 SF3B4 ALDH16A1 ADAMTSL4 STX18 BET1 ST14 RPS12 FGFBP1 LYN SSB ARRB1 PPP2R5D IGFBP3 SEC61B RPN2 BAG2 TIMP3 HEBP1 SMCHD1 ASS1 NES TRIM29 FSD1 SEC24B RAC2 PDXDC1 RPL19 LMNB1 EMC2 DERL1 ASAH1 HAGH MAOA WDFY1 DLD PLAA CD44 CBLB EXOSC10 GCC2 MOB1A GDI1 LAMA5 KRT80 CCDC124 TMEM40 CDK17 SYNE2 RAC1 WFS1 FBLIM1 GGH VRK1 HSD17B12 TNS3 PDS5B MTHFD1L FTO CLUH WASHC5 HACL2 PLS1 SQSTM1 COX6B1 NIP7 RALA MIA2 MCM5 TMEM41A PIP4K2C TIMM23B LAMC1 MT-CO1 ABCD3 NUP205 FKBP2 RPL24 CASP6 NIT2 DDX47 DTD1 TBCD TTYH3 DNAJB12 ACTC1 NDUFB9 AARS1 LAMTOR1 LIN28A CAV1 EGFR RSU1 SPR SHROOM2 RAB25 LAMP2 LARP1 CPSF3 GULP1 LAMP1 AIF1L COXFA4 MEST NOL6 DTX3L CRABP2 SEPHS2 THOP1 GNL1 MTPN ITGA2 CPSF1 GLIPR2 PLCD1 ADISSP TRIM25 MRPL23 P4HA2 CEACAM1 PRPSAP2 COG1 DARS2 GOLGA3

Column: PMIC-25--s001.xlsx-Table_S16-Unnamed_13
Genes (700): LSM2 CLU H1-2 PRXL2A SSBP1 BASP1 PGD SEC24B AACS PDLIM5 CPSF3 TMED4 RP2 SHPK NES ASH2L F3 SH3BGRL2 DOCK5 HS1BP3 GNE TIMP3 UFSP2 NIT2 PPIF GSTM3 SERPINE1 CNN1 ADISSP GMDS YKT6 PTGR1 TWF2 AARS1 LONP1 SEC61A1 FKBP15 HIKESHI RPL18 USP15 WFS1 FASTKD4 CTSZ EBP TNPO3 PYM1 FLOT2 CYP2S1 ARF5 CDS2 NDUFB6 PTPN23 SURF4 PPP2R1B GNS LIPG H2AX PNPLA6 ME1 SH3BGRL3 ADGRE5 EIF2AK2 TXNDC9 NDUFB9 H3-3A COX6B1 RAC2 SEC11A SEC61B PRPSAP2 SERPINB8 HMGB3 RPL4 LDHB GDI1 EPS15L1 ATP6V0D1 PTPN1 LYN PDXDC1 LMNB1 PKN1 MCM5 CTSA ARG2 GLIPR2 TBCE RBM47 PHPT1 ALDH16A1 ANP32E RBM10 DPYSL2 FIS1 CDK17 PSME2 SNX27 CEACAM1 SPR NOL6 SLC5A6 CHMP1A TFB2M PMPCB RAC1 PPP1R18 MYADM SLC19A3 CSRP2 SLC9A1 ALDH3A2 USP8 THOP1 TAGLN MTHFD1L EXOSC4 GET4 ABCG2 NDUFB3 COMT EPHA2 MAP7D1 PSME3 RSU1 ALDOC DSG3 RHOC ACSL1 PUM1 MRPS17 LAMP1 SFXN1 IGFBP3 ACADVL ZNF622 ABRAXAS2 RPS13 PARP4 FTO PIK3C2A TMEM41B SCD TP53I3 EPS8L1 PPP2R5D TMT1A TTYH3 MCCC2 LAD1 SLC7A2 ACADM ASPH TMEM245 HNRNPA0 WDR44 IQGAP2 ENDOD1 SERPINB1 CHTOP RPL29 RPL22L1 RBM42 WIPI1 PRDX3 CAV1 RPN2 TUBB6 PGAM5 ERGIC2 ZPR1 ITGB1 DERA LTA4H FABP7 ITGA6 GAN TACC2 SLC25A4 NUP35 GTSF1 CKAP4 FMNL2 PPP1R7 GMPR2 CBLB HK2 FHL2 GSTP1 SH3BP1 PIR RECQL ASS1 COPG2 LPCAT3 GGH KIF13B MICAL1 GSDMD FBXO2 ALAS1 ARRB1 RAB6B COPS5 TRMT112 PLS1 GSR COG3 HMGA1 SYNE2 STAT1 AGRN ALB LIG3 DDX18 UFC1 CALM3 MRPS25 EPCAM TIMM23B L1TD1 PRPS1 C6orf132 ANXA4 SCYL1 MAOA SLC1A3 C1QBP RAB13 SDC1 TPD52L2 PAPOLA KRT14 EXOSC7 RGS10 TMEM41A FTH1 PTGES P4HA2 PIP4K2C RALA TACSTD2 AFAP1L2 MRPL9 MAP1A GLG1 ZFR PRSS12 TNS3 TF UBE2D3 AP1G2 HIP1R FSCN1 HLA-A STT3A EMC2 PSME1 AGPS TBC1D2 NEU1 NUDT15 PFKM WDFY1 P3H1 UBR1 PARP9 OSBPL3 DERL1 ST14 PML CPSF1 PMPCA SHROOM2 COX6A1 LAMTOR1 MMP19 SORT1 TMSB10 COL18A1 COL1A2 PALM3 SSB TAGLN2 EXOSC10 TCIRG1 FN1 HAT1 PGM3 HNRNPC ACSL4 COA3 GJA5 RIGI TPT1 ACO1 BAG2 ITGA3 PITPNA SRSF10 PTCD3 CSK ICAM1 COXFA4 POLR2H DYSF TXNDC12 NUP93 POGLUT3 IDH2 ARPC1B NUP85 ANXA6 KRT80 MSMO1 TST RPL9 DBT GCA GCC2 PPP3R1 UNC119B TPM4 SERPINB6 RPL14 PIK3CB SRSF4 SMCHD1 SLC27A2 BTF3 TP53BP1 EPB41L1 ZYX TAPBP VRK1 NAXE TAF15 PCID2 GAK SCPEP1 ALG5 LGALS3BP GOLGA4 MRPS16 GTF2I STAT2 ATL2 B4GALT1 LRRC40 CLPB NOP10 XPO7 LAMA5 MAGT1 MRPL23 TBC1D15 IPO9 TUBB8 SLC7A8 PTPRF TSPAN14 SLC7A5 GNL1 INPPL1 FH SH2D4A SEPHS2 PGM1 TRIM25 ZNF114 PDXK ADGRG1 LAMP2 ADAMTSL4 SDC4 FAM3C HSD17B12 CYB5B SACK1B ATAD3B PSMG1 NIFK STX12 GNPDA1 ITGA2 NUCB1 SCRIB MIF LAMTOR3 NDUFA7 GOT1 RAB25 NPC1 SH3PXD2B OSBPL8 COG1 ABHD11 NUP205 LAMB1 TBCD ACSS2 GULP1 CRAT RIMOC1 EDC4 CCN1 C11orf98 LMCD1 STX18 PRDX2 SEL1L STXBP1 STS POLR2B SP100 JCAD HSD17B11 HEBP1 SLC12A2 CYP1A1 HMOX1 NADK2 LIN28A RPL30 CCS FBLN2 LAMB3 YWHAB YES1 ACTC1 LAMC1 PPM1B PODXL PPIC RPS12 DHCR7 ABCF2 SUN1 VWA1 DGKA AGL TALDO1 RPS6KA3 PSMD6 PKP3 WASHC5 NDUFS2 PGM2L1 SRSF3 AIF1L CAPN6 DDX47 ENY2 ATP6AP1 PTDSS2 PEPD MAGEB2 PDLIM7 TLN1 MT-CO1 FBN2 SLC27A6 PLD3 GLUD1 BET1 KIF21A SNRPB2 TXN DYNLL1 ANPEP RPL32 KRT10 FBLIM1 UCHL1 UBXN7 HSPA2 CAPG SMARCA5 ROCK2 HACL2 SACM1L LNPEP SHMT1 ARIH2 ASMTL PAFAH1B2 PYCR1 PSG3 SNRPC ANXA1 PPME1 UBE2K LGMN MCM4 MIA2 DTD1 TYMP MYH10 FGFBP1 AK2 LARP4 VIM S100A11 MESD HACD3 ASAH1 SNAP23 ITGB6 CD44 CROT EXOC3 ERLIN2 LIMA1 ARPC5 RPL37A FERMT2 RPS27L ATP6V1H GBE1 TRIM16 TGM2 NDUFC2 OLR1 TRIM29 MYL12A ENO2 TFPI ELAC2 DECR1 PPP6R3 C1orf116 PON2 ECPAS FHL1 ISG15 MYOF SEC61G ECM1 ABCD3 SELENOT GOLGA3 PRKCSH RMDN1 DBI SRP9 DDX42 IDH3G AGFG1 CSTF3 NADSYN1 TPP1 CISD2 LAP3 PGRMC2 ARL3 RCC2 EIF2AK4 GALNT7 LBR NT5E LAMC2 SLC2A3 CYCS TIMM50 CDKN1C MGST3 MEST POR ITGB4 DLD ECH1 NFKB2 NIP7 EMC7 EXD2 TOR1B POLR2A MRPS7 SRM LYPLA1 MRPL15 PICALM COL4A2 STIM1 WBP11 MGAT1 NID1 SACK1H PLEC SPATS2L ACOX1 FSD1 ERG28 IMPA2 PLOD3 CYP11A1 POP1 QSOX1 NUP98 RPL24 GNPNAT1 ARHGEF2 TAB3 BAIAP2L1 PSIP1 BLVRB CMPK1 HSPB8 THUMPD1 MOB1A HAPLN1 TINAGL1 MSI2 DTX3L EGFR MAPK13 ARF4 BCL2L1 RPL10 SF3B4 CASP6 CTH SGPP1 GSK3B NMI NSUN5 H2AC14 LARP1 CKB CNN2 FBXL18 MMS19 PACSIN3 DLGAP4 PDS5B PLCXD3 KRT17 RAI14 DARS2 FOLR1 CDH3 APPL1 LRRC1 RPL19 HAGH ITSN1 TTC7B DNAJB12 UBLCP1 UBE2O HEBP2 GALNT3 ARFGAP2 GPRC5A PAK1 FAH CISD1 EHD1 ABHD10 TMEM40 PLCD1 PLAA HTATIP2 UPP1 ITIH5 FKBP2 CLPX COL4A1 APMAP FAU HTATSF1 SERPINB9 DYNLL2 UQCRQ VPS16 CD9 G6PD CDC42BPG PLCB3 POLDIP2 H2AC6 KRT5 MTPN PSMB7 FDPS STK3 DPP4 MYH14 SMARCC1 STK4 DBNL CLUH PURA SQSTM1 AMPD3 CCDC124 MYBBP1A S100P PBDC1 CRABP2 IRF6

Column: PMIC-25--s001.xlsx-Table_S19-Table_S19_List_of_DAPs_after_pair-wise_comparison_between_TS_EVT_and_ST_3D_proteomes
Genes (363): SLC7A2 MIA2 SYNE2 CYCS FABP7 RPS6KA3 DTD1 CEACAM1 GSTM3 FSCN1 USP15 TMEM245 ZNF622 GAN PIR PRDX2 PICALM TBCE NUP35 AIF1L LRRC1 YES1 SLC2A3 CPSF3 NPC1 ACTC1 PAK1 AGL ATAD3B LAMP2 NDUFB3 SH3BGRL2 GNPDA1 EBP CRABP2 UCHL1 FAH MSI2 STK4 ADISSP CCS TMT1A TBCD GDI1 KIF21A LTA4H CROT LYN BLVRB ACSL1 PDS5B AARS1 DECR1 UBE2K PSMB7 PODXL POLR2H FERMT2 C1QBP FBXO2 BCL2L1 EPCAM LAMP1 FN1 VRK1 HAPLN1 DHCR7 FBLN2 HIP1R PYCR1 OSBPL8 NUP93 CLPB ATP6AP1 LSM2 PAPOLA XPO7 L1TD1 RALA DPYSL2 SGPP1 PRPSAP2 MYL12A NDUFB6 ABRAXAS2 AACS LIN28A MGST3 ARL3 NUP85 POP1 FTH1 SSBP1 H2AX ARRB1 HK2 EXOSC10 ERGIC2 IQGAP2 PLAA RECQL NUP205 KRT80 SELENOT HSD17B12 MYH10 STXBP1 ALDH3A2 G6PD HLA-A RPS27L PNPLA6 PDXK MAGEB2 FOLR1 CISD1 AGPS STS PRXL2A CALM3 CISD2 UBE2O ANPEP ALDOC STK3 ACSS2 SLC7A5 SLC25A4 TNS3 HMOX1 ABHD10 HSD17B11 RAB13 FTO P3H1 HAT1 CKAP4 SH3PXD2B COPS5 ZNF114 LONP1 CASP6 MEST FMNL2 EPB41L1 SDC1 TPP1 RAI14 ARIH2 ALAS1 ADGRG1 KRT10 PRPS1 H3-3A OSBPL3 YKT6 CYB5B PLS1 CHMP1A NUDT15 UBXN7 SEPHS2 PPM1B USP8 SERPINB9 HACD3 PTGR1 PTGES COG3 NUP98 PEPD TMEM41A NEU1 TRIM29 ASMTL SCPEP1 WFS1 SEC61G APMAP RPL19 FHL1 MICAL1 HMGA1 SNRPB2 SLC7A8 ARG2 TIMM50 GOT1 WDR44 SLC27A2 ERG28 TIMM23B ATL2 GNS AFAP1L2 MESD PGM3 SLC19A3 FDPS ANP32E ENO2 GNL1 CTH PGAM5 SURF4 THOP1 WIPI1 PPP2R5D GMDS GSTP1 TMEM40 PTPN1 LRRC40 GSK3B RBM47 PLCD1 SLC1A3 RP2 IDH2 SFXN1 EPS15L1 CSRP2 TALDO1 DERL1 PALM3 PLD3 UNC119B TMEM41B RSU1 LMNB1 MAP1A IGFBP3 SMCHD1 EMC2 MAGT1 HIKESHI PLCXD3 LARP4 ANXA6 PPME1 TAB3 WDFY1 BASP1 TBC1D15 HMGB3 SQSTM1 PITPNA FSD1 GCA ME1 SF3B4 MAOA PGM1 EDC4 YWHAB STT3A UFSP2 ARF5 CAPN6 UBLCP1 SNX27 ASAH1 EXOSC7 MMS19 ACO1 CDKN1C NDUFC2 TTYH3 GSR HSPA2 SSB MSMO1 THUMPD1 GET4 EXOSC4 CYP1A1 PSMD6 PGRMC2 ABCD3 CNN1 SLC27A6 CBLB TTC7B ITIH5 ACSL4 GNE FH ARF4 NADSYN1 AGFG1 COL18A1 HTATSF1 POR RAB6B TACC2 PGD PPP1R7 HNRNPA0 PGM2L1 LBR PUM1 SH2D4A RPN2 ATP6V0D1 SNAP23 IPO9 SEL1L PPP6R3 GCC2 GGH HS1BP3 SEC11A CRAT CDS2 ABCG2 BET1 TNPO3 ATP6V1H NES ALB TP53BP1 RPL10 FBXL18 KRT5 ITSN1 PCID2 LGMN ASH2L KRT17 DLGAP4 LDHB ERLIN2 UPP1 ZFR CKB TAGLN2 PIK3C2A CHTOP TF UBR1 SEC61B H1-2 PFKM LPCAT3 DBI SCD SHROOM2 PRKCSH KIF13B IMPA2 MYH14 GULP1 PIK3CB SACM1L CSK ENY2 STX18 PPP2R1B SEC61A1 PSIP1 KRT14 SHMT1 CCDC124

Column: PMIC-25--s001.xlsx-Table_S19-Unnamed_1
Genes (337): MCM5 GJA5 NUCB1 ECPAS RCC2 TBC1D2 RPL18 TYMP ALG5 STAT2 TMSB10 S100P PRDX3 LAMB3 SRSF10 RPL24 RPL22L1 AMPD3 ELAC2 DYNLL2 AK2 PHPT1 PTDSS2 NMI UQCRQ TOR1B TXNDC9 DARS2 ITGB6 CD9 P4HA2 LAP3 ACOX1 BAIAP2L1 ASPH RMDN1 SRSF3 IDH3G TPM4 TLN1 DBT PPIF FGFBP1 RAB25 ITGB4 PTPN23 SMARCC1 ITGA6 HSPB8 NID1 SP100 CAPG RAC2 ARPC5 SLC12A2 SCYL1 ITGA3 GTSF1 LIMA1 EIF2AK2 GTF2I ARFGAP2 PTCD3 POLDIP2 SRP9 NAXE PKN1 DYNLL1 RPS12 MYADM GALNT7 SMARCA5 GALNT3 LAD1 PPP3R1 COMT ROCK2 SCRIB SRSF4 LIG3 NDUFS2 PON2 APPL1 PSG3 DNAJB12 MOB1A PSME1 H2AC6 CSTF3 PMPCB STAT1 TRMT112 ST14 FBN2 EXOC3 ALDH16A1 DSG3 TAF15 RPL37A VPS16 MIF HNRNPC ZPR1 TUBB8 EHD1 RAC1 AP1G2 SH3BGRL3 NDUFA7 POLR2B MRPS16 GLG1 NIFK WASHC5 RPL30 MAPK13 RGS10 EIF2AK4 HAGH GAK CAV1 FKBP2 S100A11 STX12 SDC4 SPATS2L NDUFB9 UBE2D3 COPG2 MT-CO1 LARP1 COL1A2 DLD HTATIP2 PARP4 CDH3 SEC24B TAGLN EXD2 CDC42BPG AGRN SHPK ISG15 CLUH PRSS12 LIPG COG1 TRIM16 POGLUT3 VIM NIT2 PACSIN3 LNPEP CD44 MCM4 TUBB6 H2AC14 ZYX SERPINB8 DGKA RBM10 RPL32 NOP10 POLR2A PSME3 MRPL15 FASTKD4 PDLIM5 JCAD ACADVL VWA1 ANXA1 CTSZ DDX47 RPL9 FAU NOL6 ACADM DDX18 IRF6 ASS1 BTF3 C11orf98 COX6A1 DYSF MRPL23 PLEC NSUN5 INPPL1 SNRPC DDX42 HEBP1 SLC9A1 STIM1 LAMA5 TXN GBE1 TACSTD2 SORT1 PAFAH1B2 MRPS25 CDK17 TXNDC12 FBLIM1 ANXA4 SPR TSPAN14 COA3 MGAT1 DBNL LYPLA1 ADGRE5 GSDMD CTSA ADAMTSL4 SUN1 GNPNAT1 CCN1 UFC1 CMPK1 MRPL9 FKBP15 TINAGL1 GLIPR2 PBDC1 HEBP2 EMC7 DERA TIMP3 MYOF DPP4 NT5E TWF2 NADK2 NIP7 SH3BP1 DOCK5 MMP19 TAPBP NFKB2 OLR1 TPD52L2 PMPCA MYBBP1A PLCB3 RBM42 TFPI PLOD3 QSOX1 RIGI ITGA2 BAG2 ARHGEF2 FHL2 PML TST ECH1 F3 FAM3C LAMTOR1 GLUD1 GOLGA3 ICAM1 TMED4 COL4A2 TRIM25 EPS8L1 C6orf132 TCIRG1 FLOT2 CLU CPSF1 MRPS17 CYP11A1 RHOC LMCD1 TFB2M ABCF2 MTHFD1L SERPINB1 PIP4K2C TPT1 PURA FIS1 PKP3 RPL4 ARPC1B LAMB1 ABHD11 SERPINE1 DTX3L COXFA4 RPL29 C1orf116 ITGB1 SERPINB6 PPP1R18 MAP7D1 MRPS7 LAMC2 MCCC2 PARP9 SRM ECM1 CNN2 HACL2 SACK1H RPL14 PYM1 EPHA2 SACK1B EGFR PPIC RIMOC1 GMPR2 MTPN TP53I3 COL4A1 TGM2 RPS13 SLC5A6 PSMG1 PSME2 PDXDC1 LAMTOR3 COX6B1 GOLGA4 LAMC1 CLPX GPRC5A PDLIM7 ENDOD1 B4GALT1 LGALS3BP CYP2S1 PTPRF WBP11
